Source: Rummagene, which extracts columns of genes from supplementary tables. Genes are given as human symbols even where the study used another organism, and not in the table's order.

Genes (423): A2M ABCD2 ABHD6 ACTR3C ADAM12 ADAM22 ADAMTS1 ADAMTS5 ADAMTSL1 ADARB2 ADCK1 ADGRL2 ADI1 AEBP2 AGA AGAP1 AHCYL2 AHNAK ALG10 AMY1C ANGPT1 ANKH ANKRD34C ANKRD7 APBA2 APBB2 API5 ARAP2 ARHGAP15 ARHGAP22 ARHGEF12 ASB18 ASTN2 ATF7IP ATG2B ATP11B ATP1B1 ATP6V0D1 ATP6V1H ATP8A2 ATP9A ATXN10 B3GAT1 BFSP2 BMERB1 BMP4 BMS1 BOD1L1 BRINP1 BTBD3 BUB1 C12orf75 C19orf84 C1QL3 C1QTNF9 C1orf21 C4orf36 C8orf89 CA10 CADM2 CADPS2 CAP2 CAPS2 CBLN1 CBLN4 CCBE1 CCDC3 CCSER1 CD2AP CDCA2 CDH18 CDH23 CDH6 CDH8 CDH9 CDKN1A CECR2 CELF2 CELSR3 CEMIP2 CEP120 CHD1 CHST9 CIB4 CLDN11 CLEC12A CMPK2 CNIH1 CNRIP1 CNTN4 CNTRL COBL COG6 COL11A1 COL25A1 CORIN COXFA4 CPEB2 CRACD CRIM1 CRKL CSGALNACT1 CSMD1 CTXN3 CXADR CYLD D2HGDH DAB1 DERA DGKB DHRS3 DIPK2A DIS3L DISP1 DLC1 DLL1 DMAC1 DMRT2 DNAAF5 DNAH6 DNM3 DOCK1 DPYD DRD1 ECI2 EEF1AKMT1 EEPD1 EIF4E EIF4E3 EIF5 EIPR1 EMCN ENAH ENOX1 EPHB1 ERC2 ESRRB ETV4 EXOC4 FAM135B FAM181B FAM241A FAM241B FAT1 FAT4 FBXO15 FER FGF1 FHIT FOXN3 FOXO6 FPR3 FRMD5 GADD45G GALNT15 GAS6 GCLC GHITM GINS4 GJD4 GLRX3 GPC5 GPC6 GRAMD2B GRIFIN GRIK2 GRIK3 GRM4 GUCY1A2 GULP1 HAAO HACE1 HAO1 HECW1 HEMK2 HGSNAT HIBADH HLA-B HMX1 HRH2 IBSP ICOS IFT88 IGSF11 IMPA2 INHBA IRX1 IRX6 ITPR1 JAG1 JAG2 JARID2 JCAD JUN KAT5 KCNA10 KCNJ10 KCNJ3 KCNN2 KCNQ3 KCNT2 KCNV2 KDM3A KIAA1328 KIF21B KIT KLF6 KRT13 LAD1 LAMA2 LARGE1 LBH LCLAT1 LDB3 LHFPL6 LIX1 LMX1A LPAR3 LPL LPP LRATD1 LRP1B LRRC7 LRRFIP1 LYPLAL1 LZTS1 MACROD2 MAFB MAP3K7 MATCAP2 MBL2 MBP MECOM MED15 MGAT4C MIB1 MIPEP MIS18BP1 MOBP MOCS1 MREG MRGPRE MRPL1 MTMR7 MTTP MYCN MYO1D MYRIP NALF1 NCEH1 NCK2 NDFIP1 NDST3 NEDD4 NETO2 NEU4 NFKBIA NGEF NHERF1 NKAIN2 NOS1AP NPAS3 NPFFR2 NRF1 NXPH1 OLFM4 OR5B17 OTOA OTULINL PAH PALLD PARVB PATJ PBX3 PCDH15 PCDH7 PCDH8 PCDH9 PCLO PCSK5 PDE5A PDE7B PDIA5 PELI2 PENK PHLDA1 PIK3C3 PIK3R1 PIP4K2A PITRM1 PLCE1 PLCH1 PLOD2 POM121L12 POMZP3 POU3F1 PPARA PPFIBP1 PPP2R5C PRAMEF12 PRKCQ PRMT6 PRUNE2 PSD3 PTCHD4 PTPN5 PTPRN2 PTS PXT1 RAB3GAP1 RANBP3L RAPGEF4 RASSF2 RBM47 RCL1 RETREG1 RFC3 RGPD4 RGS17 RNF103-CHMP3 RPL10L RPS12 RSPO4 RUNX1T1 SBF2 SCFD2 SEMA4D SEMA5A SERPINB8 SERPINI1 SERTAD2 SEZ6L SHISA6 SIAH3 SKP2 SLC15A2 SLC1A3 SLC25A46 SLC30A5 SLC35B3 SLC7A11 SLC8A1 SLC8A3 SLCO4C1 SLIT3 SLITRK5 SMAD1 SMAD9 SNX7 SOBP SOD2 SOX14 SPATA16 SPATA17 SPRY1 SQOR SRSF12 STARD13 STARD7 STC1 STK31 STK38 STMN2 STOX1 STPG2 SUMF1 SUPT20H SUSD1 SYNPR TACC2 TAFA5 TANK TBL1XR1 TCF12 TENM3 TFEC TGFB2 TGFBR2 THBS1 THSD7B TINAG TLE4 TMCO5A TMEM132C TMEM182 TMEM196 TMEM232 TMEM38B TMEM41A TMEM9 TNIP3 TPH2 TPK1 TRABD2B TRIB2 TRPA1 TRPS1 TSN TTYH1 TUSC1 TUSC3 TUT7 UBE2E3 UNC13C UNC5B USP22 VGLL2 VPS13C VPS41 WWOX XKR4 XYLT1 ZBTB16 ZC3H11D ZEB2 ZFHX4 ZNF347 ZNF35 ZNF385B ZNF507 ZNF608 ZNF804A ZNF804B
Column: 12905_2025_3909_MOESM3_ESM.csv--nearest_genes

Genes (49): ADAM12 ADH4 ALCAM ANAPC4 ATP10A B3GAT1 BOD1L1 BTBD2 BTBD3 C1QL3 CCDC3 CELF2 CEP120 CNTN4 CPEB2 CSMD1 CTXN3 DIS3L DOCK1 GAS6 GLRX3 GRIK3 HACE1 IZUMO3 JUN KCNJ10 LIX1 LMX1A LPL MBP MTMR7 NALF1 PIP4K2A PLCB1 PLCH1 PPFIBP1 PPP2R5C PTPRN2 RAB11FIP2 SASH1 SETBP1 SLC25A46 SNRPN STC1 SUMF1 TLE4 TMEM132C TRPM1 VPS41
Column: 12905_2025_3909_MOESM4_ESM.csv--nearest_genes

Genes (329): A2M ADGRL2 AGBL1 AGPAT4 AIPL1 AKAP6 AKR1C4 ALCAM ALG2 AMY1C ANK1 ANKLE2 ANKRD34C ANO3 AOAH AOX1 APBA1 ARHGAP23 ARHGAP24 ARMH4 ARVCF ASTN2 ATIC ATXN10 B4GALNT4 BABAM2 BACH1 BAMBI BCR BICRA BMP4 BOD1L1 BRD1 BTN3A2 C11orf24 C1GALT1 CA10 CACNA1C CACNA1D CADM2 CAND2 CATSPERE CBLN4 CCDC172 CCDC177 CCHCR1 CD300E CD5L CD86 CDCA2 CDH6 CDH9 CEACAM21 CERS4 CERT1 CFAP418 CHD1 CIMIP1 CNTN4 CNTN6 COBL COL14A1 COL6A6 COL8A1 CPEB4 CRH CSMD1 CTNNA2 CTNNA3 CXXC4 CYSLTR2 DDX18 DERA DISP1 DNAJB8 DNAJC16 DNAJC27 DNM3 DOCK2 DOCK8 DRD1 DTNBP1 EEPD1 EPHA7 EPHA8 EPHB1 EPS15L1 ERMP1 EXT2 EYS FAM107B FAM135B FAM177B FAM241B FARS2 FBXO15 FCHSD1 FHIT FLRT2 FNDC1 GADL1 GALNT15 GALNTL6 GAREM1 GATA3 GBE1 GFPT2 GFRA2 GHITM GJD4 GLRA3 GOLGA5 GPHN GPR137B GPRC5C GRAMD2B GREB1 GTF3C4 HLA-B HLA-C HNRNPA3 HSF1 HSF2 HTR1F ICE1 INO80D INTU ITGA11 JADE1 JARID2 JRKL KCNB1 KCND3 KCNH1 KCNMB2 KCNT2 KHDRBS3 KIF21B KIF26B KIF5C KITLG KLF2 KRT27 LAT LMO3 LRATD2 LRP1B LRP2 LRRC4C LRRC7 LRRIQ3 MAD1L1 MAFB MAP3K7 MAPK10 MARK4 MATCAP2 MBL2 MDGA2 MECOM METTL15 MGAT5 MGAT5B MIS18BP1 MOB3B MRPL57 MSMB MTHFS MTTP MTX2 MYO16 NAALADL2 NAPA NCALD NCMAP NELL1 NEMP1 NETO2 NFKBIZ NKX6-1 NLRP11 NMNAT1 NOL10 NOS1AP NOVA1 NPAP1 NRF1 NRG3 NTM OAT OLIG1 OPA3 OPRD1 OR2AP1 OR5B17 PAPPA2 PCDH10 PCLO PCMTD1 PDE4D PDZD2 PHC1 PIK3R1 PLA2G4C PLB1 PLEK2 PLPPR1 PODXL POM121L12 POU3F1 PPP1R14C PPP1R36 PRDM13 PRKCE PRKCZ PRKD1 PROS1 PSMD11 PTPRD RAB44 RAP1B RASGRF1 RBFOX1 RBFOX2 RBM47 RCAN2 RCN1 REG1A RNF125 RPL38 RPS12 RPTOR RSPH14 RUNX2 RUSC2 SBF2 SCN3A SDHAF3 SEC14L1 SEL1L SEMA4D SEZ6L SGCZ SHC2 SHISA2 SKOR2 SLC22A23 SLC25A36 SLC35F3 SLC39A14 SLC44A3 SLC8A1 SLCO4C1 SLIT2 SMIM15 SMIM23 SNRK SOX1 SOX14 SPAM1 SPATA16 SPATA31D1 SPICE1 SPIN1 SPOPL SQOR SRP72 ST3GAL1 ST6GALNAC5 ST8SIA5 STMN2 STPG2 SUSD4 SYN2 SYT16 SYT9 TAFA5 TANC2 TAPT1 TBX3 TCERG1 TCERG1L TCF12 TCL1B TENM3 TFPI THADA TMEM132B TMEM64 TMEM9 TMPRSS15 TNFRSF21 TNK2 TNR TRABD2B TRIL TRIML1 TRIQK TSHZ2 TSPAN11 TTC33 TTC7A TUSC3 UBR5 UNC13C UNC5B UNC5D USP22 USP31 VANGL1 VEGFC VGLL3 VPS41 WNT4 WRNIP1 WSCD1 XIRP2 XKR4 XYLT1 ZEB2 ZIC4 ZNF37A ZNF385B ZNF462 ZNF649 ZNF66 ZNF704 ZNF765 ZZZ3
Column: 12905_2025_3909_MOESM5_ESM.csv--nearest_genes

Genes (324): ABCA8 ACAP2 ACBD6 ACTL7B ACVR2A ADAMTS16 ADAMTS2 ADAMTS5 ADGRL2 ADGRL4 AFG2A ALCAM AMY1C ANK3 ANKH ANKRD30BL APC APIP ARAP2 ARAP3 ARID5B ARL6IP6 ASAP3 ASB3 ASB4 ASTN2 ATF7IP BAMBI BBX BCAS1 BHLHE22 BLTP3B BPNT1 BRD1 BRINP3 BTF3 BTNL9 C1QTNF6 C7 CA10 CACNA2D3 CAMSAP3 CARD18 CARMIL1 CBLB CBLN2 CCBE1 CCDC170 CDH11 CDH6 CDH8 CECR2 CELSR3 CEP128 CHODL CHRM3 CNGA3 CNTN3 COG5 COL5A2 COXFA4L3 CRIM1 CRKL CSMD1 CSRNP3 CTNNA3 CUL2 CYP4B1 CYP4F12 DDIT4L DDR1 DDX18 DELE1 DENND5B DHRS3 DIAPH3 DIO3 DMAC1 DOCK1 DPY19L2 DRC11 DTWD2 DYNC2H1 ECI2 EFEMP1 EFNA5 EIPR1 EMCN EPHA4 EPHA7 ERC2 ESR2 ETFBKMT ETV4 EXO1 F5 FABP5 FAM135B FARSB FERMT1 FGFR2 FHIT FILIP1 FOXP2 FRMD4A FXN GAS1 GCLC GDA GGT1 GINS3 GLIS3 GLT1D1 GOT2 GPBP1 GPR20 GPT2 GRID2 GRM7 GUCY1A2 HECW2 HNF4G HNRNPA1 HPS4 HS3ST3B1 HSD17B12 HSPA14 HTR3A ID4 IGFBP5 IGSF11 ILK INHBA IQGAP3 IRX1 IRX3 ISL1 ISX IZUMO3 JADE2 JARID2 JRKL KCNB2 KCND2 KCNH5 KCNQ3 KCNQ5 KHDRBS3 KIFC1 KITLG KIZ KLF5 KLF6 KLHL1 KNTC1 LAPTM4B LBX2 LGMN LPP LRFN5 LRP1B LRRC4C LRRC52 LRRIQ3 LSM3 LUZP2 LYSMD4 MAGI1 MAGI3 MARCHF1 MCPH1 MCTP1 MCUR1 MED15 MGAT4C MOBP MOK MORN1 MRGPRE MS4A4E MSH3 MTPN MTX2 MYC MYO1D NCAM1 NCOA1 NCSTN NEBL NEGR1 NEIL3 NEK10 NFE2L3 NFIA NFKBIA NLGN1 NOVA1 NPFFR2 NPR3 NR3C2 NRG3 NXPH1 ODAD2 OLFM4 OPTN OTOL1 OTULINL OXSR1 P2RY1 PABPC4L PAK4 PAM PCDH8 PCSK5 PDGFD PDZRN3 PHYHIPL PIK3R1 PLB1 PLEK POGK PPP2R5E PRDX1 PRICKLE2 PRMT6 PSD3 PSMF1 PUM3 RAB40C RAB6B RAD17 RALGPS2 RALYL RASSF2 RGMB RGS20 RNF32 RPL39L RPS12 RTN4RL2 SAMD5 SAXO6 SAYSD1 SCYL1 SERPINB4 SF3B2 SH3GL2 SHB SIPA1L3 SLC15A1 SLC16A14 SLC22A15 SLC25A24 SLC35B3 SLC7A5 SLC8A1 SLIT2 SNTB1 SOX8 SP3 SPACA7 SPATS1 SPMIP10 SPOCK3 SPOPL SPRY2 SPTLC1 SQOR STAT4 STC1 STIM2 SUCLG1 SV2B TAC1 TAFA5 TANK TASP1 TBC1D30 TBCK TBX3 TDRD3 TECRL TENM4 TET1 TGFBR2 TINAG TINCR TJP1 TLL1 TMCC3 TMEM135 TMEM178B TMEM196 TMEM232 TMEM81 TMPRSS7 TOM1L1 TOX TRIB2 TRPC4 TSHZ3 TTL TUBGCP3 TUSC1 TWF2 UBE2E2 VDR VIPR2 WDR75 WFDC8 WSCD1 XYLT1 ZBED5 ZBTB16 ZFHX4 ZFYVE28 ZMAT4 ZNF236 ZNF366 ZNF506 ZNF584 ZNF616 ZNF676 ZNF804B
Column: 12905_2025_3909_MOESM6_ESM.csv--nearest_genes

Paper: PMC12285157
